Paper: PMC11409587
Gene lists read by software from the paper's tables and supplementary files (Rummagene). Names were converted to human gene symbols, whatever the organism studied; row order is not kept.

Column: 12885_2024_12916_MOESM1_ESM.xlsx-Table_S1-Table_S1_Resident_and_exhausted_genes_from_previous_reports
Genes (832): GALNT1, CPNE7, IVNS1ABP, RFX3, S100A11, RRP7A, TNFRSF8, SCO2, SUPT4H1, SSH1, KLRC2, SERPINI1, ZBED3, TAGLN2, CDIP1, TNFRSF11A, DENND2D, LITAF, SRI, RALGDS, NUDT5, KIR2DL4, LAG3, ADTRP, DCAF11, UQCRH, CD70, TMEM234, NCR3, CTNNB1, RHBG, TFCP2, GIMAP7, LAX1, DIRAS3, PGAM1, GNPTAB, NCR1, ZEB2, RILPL2, PTPRCAP, DIRAS2, B4GALT1, DR1, YAE1, PLEKHA7, JMJD1C, CD96, S100A8, ZHX2, GPR171, TSACC, BCL2L11, TFRC, ID3, RABGAP1L, COTL1, OSTF1, PABPC1, ARNT, SMCO4, CNOT6L, NAB1, CDKN2A, TRMT61B, ANKRD10, JMJD4, HCST, SEC14L6, RPL7, LIMS1, LPXN, RAP1B, GSTP1, MOXD1, SERINC5, CD63, SGK1, IL17A, ITGAL, WDR46, GALC, CD3D, BLTP1, UBASH3B, GMDS, TANC1, CD177, HLA-DRA, STAC, TLR2, FHIT, PYHIN1, WNK1, SEC11C, ZNRF3, ZSCAN26, AKR1A1, ERN1, SLCO4C1, PIGT, CTLA4, ZCRB1, RHOA, PDCD1, ENTPD1, SYNJ1, KIR2DL3, TMEM242, CREM, GPRIN3, IFI35, TOMM70, SRXN1, SUSD4, KIAA0319L, IGFLR1, SETBP1, RTCB, STX11, LRRN3, WSB2, RPL29, RPS23, ADPRH, TBC1D12, ZNF48, TUFM, GALNT2, FYCO1, TRPS1, CD38, NCOR1, IL10, GBP4, F5, CTSH, SLC12A6, SECTM1, PLPP1, IL2RB, CD226, THEMIS2, TIMM9, RPS25, EVL, VRK1, TSGA10, CLEC7A, VAMP5, VCAN, TMT1A, SDC4, RPLP2, KIT, RPS2, TSR1, IRF2, NIPAL4, LSP1, IDH2, EWSR1, PTTG1, MT2A, RPL36, RPS18, SDF4, MAPRE2, TNFRSF4, GSTO1, RGS1, RNF31, TAP1, RNF144A, SEC24D, LAT2, HERPUD1, IRF9, TAX1BP1, METRNL, TIPE2, FAM110A, ZGPAT, IL7, PLAAT3, SLC4A5, GATA3, FES, HIVEP1, CD82, SPTAN1, BACH1, TNFRSF17, PTPN22, FASLG, CLDND1, PTGIR, SRGAP3, UBA52, BLOC1S2, SRR, SLA, STX7, KLRC3, SP140, B3GNT7, GALM, TRPC4AP, SH2D1B, TBXAS1, OS9, CLEC2B, RBM20, SLPI, N4BP2, CARD16, DUSP4, KCNK5, TXN, PRRG4, TNFSF9, SARDH, DAPK2, GADD45A, LDHA, RPL28, PPP1R16B, FANK1, GNG8, SLC25A24, SLCO4A1, CHST12, ADK, NME7, ASXL2, ZEB1, METTL25B, PM20D1, GTF2F2, IFNG, LAIR2, ST8SIA1, IKZF2, SRGN, TANK, LSM2, XXYLT1, PRKAG2, IL2RG, TIMM44, TAF1D, FBLN7, TRAM2, UNC93B1, CD68, RPS6KA3, TOX, SIRPG, MAPKAPK3, RTF2, WDR36, CRADD, RPS28, TCF4, CYBC1, UQCC3, STK3, SNX9, ETNK1, TMEM167A, SSTR3, TNFRSF18, ANKRD12, RPL10A, ABHD6, IFI6, SLC24A3, SUOX, ETV7, RRP15, RPS26, TIGIT, TNFSF10, TG, PBXIP1, IL1RN, BHLHE40, PKHD1L1, REV1, TP53, DHODH, CYTH1, SNX22, CSF2RB, MYO1E, IL18RAP, LIMD2, SERP1, ST13, NAPA, NR3C1, SUN1, GALK2, GTF2I, TRUB1, PPIF, IL26, PPP1R2, TRMO, SEC24A, TRAF3IP3, TLK1, NEDD9, CD276, BBLN, PIK3R1, IL1R2, RBPJ, TRPC1, RPS24, RPL3, UBE3D, CALCOCO2, SRP14, PHTF2, ARPC1B, IL22, BTNL8, SYK, TNFSF13B, FIBP, KRT86, RPL35, TMEM169, THG1L, COL3A1, SCCPDH, RGS2, RYK, IQCJ-SCHIP1, INSIG1, PARP14, ZNF773, SGF29, SPATS2L, ICOS, FCER1G, STX19, MCM5, RRAS2, KIR3DL2, HSH2D, CASS4, PAK2, MRM3, CUL9, SLC7A5, FKBP1A, ASB2, SRPK1, SUSD6, CELF2, SNRPN, PIP4P1, LGMN, DIAPH2, CYTIP, MSI2, S100A9, SURF2, CCR4, APMAP, TMEM170B, PCED1B, ATOX1, MSC, CALR, TYROBP, CALM3, CHN1, SERHL2, RPSA, PMF1-BGLAP, LAYN, ATXN1, GZMA, ZPBP, CAPN12, TSR2, IRAG2, GTF3C6, LIMA1, SV2C, SURF6, GNLY, ELMO1, CPM, ZMYM5, LDLR, NUTF2, RALA, CCR5, SAP30BP, GAPDH, BMAL1, HLA-DMA, RPS16, KLRB1, SLC9A9, MAP2K3, TBC1D8, MAF, CCL20, CCND2, AIP, GBP5, BTLA, RPS15, GPR65, CLSTN3, TBC1D4, SDF2L1, ICAM3, TXNIP, TREML4, RWDD3, NAP1L4, IL2RA, GPR34, SIRAL2, TESPA1, HLA-F, CPE, LMCD1, ITK, CT55, SERTAD3, TCEAL9, CDK2AP2, PKM, CAPZB, CD7, GTSF1L, MMP9, MAP3K8, PTPRN2, USP24, TRMT1, WDR12, RPLP1, FUT8, SQLE, RNF187, POU2AF1, STK17B, APOBEC3D, PSMB9, HELZ, HNRNPK, SLC11A2, CCR8, MTREX, PFKP, CAPZA2, RPF2, ZBTB6, ATP8B4, CXCL13, ZNF623, ITGA2, SH2D7, MIS18BP1, TRAF3, RPS21, SIGIRR, HLA-DQA1, GEM, TPI1, NAA50, RPL41, PPM1G, APOBEC3F, CLTC, RFX5, COL5A3, LAPTM4A, RPS19, CYP7B1, XPR1, SDHA, IL1R1, SUN2, IL17F, RDX, FKBP11, UTP20, IKZF3, TRMT5, SELENOP, AKR1C3, SRPK2, CHRNA6, SAMSN1, SEL1L3, PMF1, TAS2R40, ABCG1, CD80, TTBK2, VAMP8, ZNF790, TIAM2, PTPN11, CREBZF, CDKN1B, TXNL4B, RPS8, TBK1, SIRPA, CD3G, TNFSF8, NASP, RPS29, TRDN, TRAP1, RPL5, VPS51, PAG1, SNX29, SNX12, PIM2, RPL8, ITM2A, SAFB, SLA2, ZG16B, TTYH3, CD84, ATP10D, RAPH1, SYTL3, ZFP36L1, TSPAN5, RBL2, PHEX, ZNF292, CPXM1, THBD, HS3ST3B1, AKAP5, ZMAT1, CTSD, RPL6, GOLGA7, TLE1, TOPORS, PIM1, TBC1D2B, NHERF1, TMEM263, LAP3, RNF19A, SIRT7, WWP1, PSME2, GK, JAML, GNG4, NOTCH2, RHOB, ISCU, IL33R, SELL, OGG1, PDE3B, TMPRSS13, ST6GALNAC4, SERPINE2, CKAP2, SNRPD3, LY75, UBC, NSMCE2, ICA1, KLHL23, RPS9, SPIN4, PRDX5, VPS26A, CD4, EPSTI1, REXO2, TAGAP, ZNF831, EID1, AHR, IL21, WDR75, SLC25A32, OTUD5, UTP14A, ZNF281, SNRPD2, MYO16, TIMM10, DRC9, WARS1, SUV39H2, THOC5, RNASE6, AFTPH, RSL24D1, UMAD1, ATP6V1A, MGST2, TYMP, AKAP13, ATP1A4, PDLIM7, TOMM6, GOLIM4, PDE4D, HAVCR1, RPS5, KIF20B, FAM3C, CLEC2D, LRRC32, SCP2, ZFAND4, HAPLN3, DNPH1, CCDC107, RTKN2, ZBED2, CSNK2B, NFAT5, HPGD, BST2, SPOCK2, PSTPIP1, VIPR1, CD79A, TJP2, KLRD1, TIMM8A, F2R, PLCG2, TRIB1, S100A4, MICAL2, KRTAP21-3, SELENOW, PCBP3, TREM1, CAMK1, CDKL2, TET2, ATP5F1C, SMC5, TMEM106A, CPNE2, TNIP3, IRF4, HLA-DRB1, NMI, CCDC50, TMIGD2, ZC2HC1A, RPS14, SPEF2, ZNF705A, SYNGR2, PRKACB, CCL22, RPP40, SH3RF2, NOP58, PRKAG1, SYTL2, SPICE1, SPATC1, EBI3, SCD, MAD2L2, PLAAT4, NRBP1, RPL35A, RPL26, LTB, RRP9, RCN3, SPOP, LMNB1, CSF1, PDIA6, ZNF639, SFMBT1, CAT, SNURF, G3BP2, RPL36A, ARPC2, VPS37B, LYST, DBN1, RASAL1, RPL7A, BARD1, ZC3H12D, TXNDC15, GSPT1, DRAP1, APOBEC3C, AHI1, GTF3C1, RPS10, TMEM186, CEMIP2, BATF, RPL10, FOXP3, FAAH2, CCNH, HBS1L, PRKCH, NUP133, VMP1, TEC, TOX2, SMAD7, HNRNPLL, PDGFA, HAVCR2, EPAS1, SPATA6, WWC3, SERPINB10, RENBP, AHSP, IFI27L2, METTL8, CTSW, ARHGAP9, MAP3K20, GGA2, ITGAE, SCLY, LAPTM4B, NCALD, MRPS6, RPL27A, TCP1, PDE7B, SOX4, SUCLG2, MGAT4A, RAB11FIP1, RPLP0, SH2D2A, DBNL, STAT3, LRG1, TUBB, THY1, PHYKPL, UBE2L6, LASP1, STK39, ZNF208, NDFIP2, UBQLN1, ARID5B, ATP2B4, TOR1AIP1, IL18R1, ARL14EPL, RPL9, TTC27, ZNF382, MAP1LC3A, RHBDD2, NSMCE1, TNFRSF13C, SAMD9L, TNS3, THRA, IL23R, AOAH, HSPB1, TBL1XR1, SAMM50, ACSL4, PTPN7, TRAF1, IL6R, RPL34, RHOH, FAS, SLC25A46, NOS1AP, STRN, HDLBP, THUMPD1, ZC4H2, LCN10, RPL30, PRKAR1A, PACC1, ACOX3, RUVBL2, HDAC7, SFXN1, RPS3, AKIP1, TTC7B, MYL12BP2, CCR6, ID2, SLC6A6, AREG, RIN3, ADAM19, SQOR, VDR, WHRN, PGK1, VPS13C, SLCO3A1, RNF128, SIGLEC12, PELI1

Column: 12885_2024_12916_MOESM1_ESM.xlsx-Table_S1-Unnamed_1
Genes (62): IL7R, B3GAT1, MGAT3, CENPM, IL1B, RGL4, RIC3, KLRF1, UPP1, AGTRAP, CXCR1, KIR2DL5A, SIGLEC7, IL15, MID2, S100A6, KIR2DS1, CDHR3, GIPC2, KIR2DS3, LILRB4, VIPR2, APOE, SLFN12L, NCAM1, GTF2IRD1, IFITM1, PXDC1, MT1F, KIR2DS5, KIR3DS1, AP3M2, KLRC1, MR1, JAG1, KIR2DL1, DSC2, KLRF2, PODNL1, FBXO32, TENT5C, KIR2DL2, STK16, PPP1R2C, TGFBI, CXCR2, CD99, PALM3, PSD2, KIR2DS4, GPNMB, SLFN12, ITGA5, GZMM, CMTM8, KIR3DL1, CEACAM16, CAPN2, SEC14L2, KIR3DL3, KIR2DS2, LRP5

Column: 12885_2024_12916_MOESM1_ESM.xlsx-Table_S1-Unnamed_2
Genes (918): INPP5F, COL9A2, RHOC, TFEC, AKAP19, JUN, ORC6, CDCA5, GCH1, KRT10, NCF1, ZC3H12C, CD200R1L, IL32, IFNGR1, APLP1, SLC1A4, CORO2A, HMOX1, OGDH, PSMD4, BCAS4, CD40LG, GSN, OASL, C12orf75, NUF2, KIF5C, SOAT2, TNK2, CHEK1, PON3, MEF2A, ANXA5, CNR2, PTPRK, MAP7, TNFRSF1B, HIC1, MT1M, CMTM7, CDK6, KIF18B, ITGA7, VAPA, CCRL2, CXXC5, MAP2, PASK, GNGT2, C21orf91, FCMR, GAS2L1, KIF15, TOX2, ATP8A1, HBP1, KCTD17, COQ7, PERP, SLFN5, ADAM8, GFOD1, WDHD1, GALM, PMEPA1, ENPP5, PADI2, KRT81, PLP2, PTP4A3, PSMB3, YBX3, MMD, DNAJC27, TRIM14, ASPM, LIN54, PLEKHF1, CDCA8, DKKL1, ABCA1, NRN1, CD44, RDH10, CYTH3, ATP9A, KIF14, OAS3, EPDR1, FOS, MRGPRE, IDI1, DNAJA4, SOAT1, RET, P4HB, TRAF4, CERS6, EID2, ESCO2, P2RY1, POLQ, CENPA, NUSAP1, BCL2, BCL6, PTPN11, PHGDH, KCNK5, USP18, KIF23, RNF144B, FGR, BIRC3, TENT5C, PRR5L, CD160, FGL2, PCSK1, MYO7A, IFITM10, SSBP2, ZBTB46, GPX1, CREG1, BIRC2, CEP170B, GABARAPL1, VPS54, HSPE1, STK11, POC1A, DGAT1, DIAPH3, PON2, STYK1, FZD5, GCNT2, LDHB, HSPD1, REEP2, PIK3R6, OAS1, TWSG1, TIPARP, HLA-DQA2, CLSPN, PLAC8, PDLIM1, PAK6, CDK5R1, ALS2CL, CCL5, SMIM10, PIK3R3, CD83, RIPPLY3, LRIG1, MELK, CACYBP, TBXA2R, ANXA2, SLC9A7, CD3E, UTP14C, TLR1, GNA13, CYP51A1, FURIN, SPSB1, ACOXL, CD52, SLC22A15, CXCR5, ATP13A3, SELP, ST6GAL1, CABLES1, SPRY2, CD101, GPR141, SMAD3, CD28, RFTN1, TSPYL2, VDAC1, IL6ST, TNFSF8, FOXO1, ADAM28, PFN2, TMCC3, NEDD4, ANKMY2, H2AC16, KLRK1, NCAPH, IFITM2, CDH1, NUDT11, GRB7, MBOAT1, TMPRSS6, CCR1, PYGL, DAAM1, PLA2G4C, KIAA1671, GLP1R, TGIF2, PPP1R15A, PARP3, PARP12, MCM10, TANGO2, PTPN6, FXYD2, CKB, BACE2, EGR3, PRDM1, MZB1, IFNLR1, PBX3, SIDT1, RBBP8, CTNNA1, LAD1, C1QTNF6, FAM78B, CLDN10, SLC43A3, CLEC12A, DUSP1, CNST, ARRDC3, MED10, APOBEC3B, RNF213, FBXL18, MSMO1, CKS2, IER5L, GABPB1, CHSY1, ISG20, HOOK1, DDX3X, EHD1, MRC2, RBKS, HMGCR, DRAXIN, RCN1, GLUL, LEF1, BAIAP3, CAPN3, DOCK8, KIF4A, DUSP6, PLSCR1, OSBPL3, SLC2A8, TRAF5, NRGN, BIRC5, CPD, LIF, ANO10, ENPP2, SH3BGRL3, CCL18, SLC38A2, IL10RA, LGALS3, HPGDS, TGIF1, CDCA2, CD69, MS4A4A, NINJ2, PLOD2, ESPN, USP33, ELF1, PLA2G2D, PSMD8, EXO1, GPA33, PDGFB, DAPL1, MAP1LC3A, ABCB1, ZNF331, UBE2C, RGS10, DNPH1, STING1, NFKBID, STAT2, ITGAX, GALR3, BSPRY, KCNN4, SRBD1, PTGER2, CDC20, MTX3, FAXC, SRGN, TIAM1, KBTBD11, CD86, BCAT1, EHD3, PRKAR1A, TCAF2, RGS13, HLA-DRB5, DBF4, TMEM243, PIP5K1B, LTA, MCM4, GCNT1, C3orf80, PLXDC2, MYBL2, LCLAT1, CMPK2, TRIB2, PLCXD2, CTSB, CNIH2, MAST4, TOB2, CD22, PGM2L1, CITED4, DCLK2, CCL4L1, GBP6, NFATC1, EXT1, F2RL2, NDUFV2, FOSB, HMMR, SOSTDC1, CDKN1A, CD72, SEC14L1, CNRIP1, HMGN3, ITPKB, IGFBP6, DUSP16, SLC36A1, CACNA1D, EYA2, COXFA4L3, PKMYT1, SIK1, TTC24, TXNDC11, GLIPR1, JMY, BPHL, CLIC3, DSCC1, IWS1, CD27, RGS3, ZNF211, SYTL1, PABPC1L, ABCC9, DLGAP5, SHCBP1, DHCR24, MAGEH1, ISY1-RAB43, MTFR2, SLC3A2, CASTOR1, ZFP36, NCAPG, NR4A1, CD320, SARDH, CXCR3, TMEM163, PENK, TSHR, ASNS, XCL2, GPR174, PTPRC, SLC9B2, PCLAF, DEPDC1B, DMC1, CDKN2C, SOCS2, DCUN1D3, TRPM1, CHST2, JDP2, WLS, SLC16A10, PDZK1IP1, ABCB9, TROAP, LRRC28, GPAT3, PTGFRN, FOXO3, PLPPR2, CMKLR1, MYO6, P2RX7, PRSS2, CA2, EPHB6, CCR7, SFTPB, SAT1, FXYD5, ANKS1B, BMERB1, PLAGL1, STON2, PRSS3, SLC41A2, LBH, CDCA7L, ITGA2, H1-5, NXNL2, SLC17A9, FNDC3A, CCNA2, ITGA4, CAMK4, GLRX, XCL1, ADRB1, TRIP13, FXYD6-FXYD2, DYNLT3, SLC38A1, ABTB3, TNFRSF13B, DGKH, ENHO, SPC25, TMEM273, KLF6, GPR25, PSMC3, SF3B3, TEX2, TYMS, OCIAD2, MAP4K3, NR4A3, TLCD5, DDX60, NRIP1, RYR1, BUB1B, BCL2A1, MKI67, GXYLT1, PRDX6, FCGR3A, LAMB3, PLXNC1, SKA1, LAPTM5, DOCK9, DDX5, IGF1R, KIFAP3, GPM6B, LILRB1, SKA3, SATB1, IRF8, CIMIP2B, PTTG1, POPDC2, RANBP1, CCNB1, VSIG1, TP53INP1, RTP4, INPP1, PDCD1LG2, KLRG1, UCP2, GTSE1, REG4, TK1, ESM1, UBE2F, KIF2C, SH3YL1, FUT8, TMEM154, SUSD6, MDFIC, CHIT1, MCL1, CDT1, ITGB1, PAQR4, SLAMF6, LIMK1, SPOCK2, MAPKAPK3, ZDBF2, FLVCR2, CDK14, SEMA4A, CHD7, FRMD4B, NEURL3, ADAT2, HSPA5, SUCO, KIAA1958, RMDN1, TBC1D19, PGGHG, ODF2L, EPSTI1, TGFBR3, COX5A, PKDCC, GLA, SLC37A2, PCK2, CD93, ZNF652, PRELID2, CENPW, CHN2, NBPF14, UHRF1, GADD45B, TNF, PARPBP, GPR55, CD248, MAPK13, MAGOHB, ANKRD28, ARSB, ARMCX2, FKBP5, SPTY2D1, AFF1, DHX58, CCDC28B, SYNPO, SGPP2, CHIC1, FAIM2, ITM2C, SLC30A4, CSTPP1, BAG3, SC5D, MAPK11, CDKN3, IFI35, EFNB2, RGS16, KLRC4, NR4A2, XDH, IRF7, CD79B, DNAJB2, SIRPB1, PLK3, SLC26A11, GLDC, RNF149, FNDC10, ZBTB38, GOT1, HOPX, CELA1, CFAP418, CDC45, BTG3, FHL3, MS4A6A, BTBD16, PER2, SLAMF1, EGLN3, INPP4B, SDCBP2, MCM2, LIMS1, CYRIA, LY6G5B, CXCL10, CCNB2, CITED2, ELK3, ELAPOR1, SAMD3, IMMP2L, KIRREL3, RAD51, ARL5B, CD2BP2, BPNT1, ABI3, PNRC1, METTL9, PLXDC1, PVALB, RIGI, RRM2, DKK3, FAM174B, BUB1, GINS1, CD244, XKRX, QRFP, BCL9, TASP1, MND1, PCNX2, NEIL3, RTL8C, BCL3, FMNL3, S1PR5, KCNIP3, TRAFD1, GNA15, XIRP1, IFIT1B, ZBP1, DUSP5, CASP3, TSPAN33, CCM2, LY6G5C, RTN4RL1, ANKRD37, DNAJB4, ANKLE1, SCRIB, TUBB2A, NEK2, DNAJB1, AQP9, SLC27A4, TMEM212, ZNF620, SLC16A11, TPX2, GUCY1A1, SLC6A6, FBXO34, HILPDA, IRS2, CTTNBP2NL, ZNF329, LGALSL, DTL, CKAP2L, RSAD2, HSPH1, DNAH8, OXSR1, ETV3, XAF1, CBX6, CCDC126, ITPR1, HMGCS1, MRPL57, GNG4, PTPRJ, KLRC4-KLRK1, CSRNP1, ITPRIPL2, QTRT2, IZUMO1R, PBK, ST8SIA1, PABIR3, LGALS1, ODC1, SLAMF7, IFRD1, QPCT, TNFSF11, PTPN4, ACTG2, SNAP47, CX3CR1, TSPAN31, B4GALNT4, PTMS, KDM6B, WARS1, MTHFD2, ATP6V1C2, DENND6B, HTRA3, CD9, HSPA13, NAPRT, QPRT, TSPAN13, C9orf152, MTHFD1, SPAG5, PHLDA1, PRR11, AKR1E2, ITIH5, TMTC4, NAMPT, ATCAY, ZNF79, TNFAIP3, NT5E, IFIH1, TTN, ASF1B, ADORA3, FAM81A, PHACTR2, B3GALT5, TRIM32, VIM, CDCA3, DHX40, MAFF, PRDX3, IL21R, PROX2, PIK3AP1, SQSTM1, EGR1, NRARP, P2RY10, SWAP70, HMGN1, PLK1, SERPINB9, NCOA7, GGH, IL4R, BMP7, BTLA, NFIL3, UNC5CL, GDPD1, CAMK2N1, CDK1, IL21, E2F8, TMPRSS3, DENND4A, REL, CCL3L1, CLNK, DUSP10, KLRC1, TDRP, TRIM5, SYNGR1, F2R, NHS, IL7R, SPC24, APOBEC3A, PLCL1, HINT3, SMURF2, TRNT1, CENPL, CD59, VAV3, PPP1R3B, FHIP1A, SKIL, TIFA, HJURP, NAB1, HAPLN1, FAM162A, ART3, LDAF1, PLEKHG2, SH3BP5, SLC35D1, SKAP1, SCD5, NCOR2, CD8B, TATDN3, OSGIN1, ZWINT, XRCC2, STARD4, CD200R1, SERPINA3, GALNT9, RAD51AP1, CEP55, IFI16, ANXA1, ELL2, TMEM37, TBCD, GINS2, GLCCI1, PCGF5, THADA, SYT11, TMEM123, PER1, MS4A4E, FOSL2, SIT1, CD200, MACIR, PHEX, YARS1, BTG2, TNFRSF1A, GPD2, ACTN2, AIM2, PTGIS, VSTM4, METTL8, STK32C, SMAP2, PIK3IP1, CDC6, YWHAQ, PRMT2IP, IRAK2, FAM111B, HUNK, STMN1, AURKB, ORC1, KCNJ8, ARL4D, HEYL, WNT3, NSG2, ANLN, MIGA1, TMSB4X, FBXO43, AFAP1L2, ABHD4, STAM, TCF7, JUNB, TNFSF14, GABRR2, FKBP10, STAT1, EGR2, WIPF3, ST6GALNAC3, TFF1, SELENON, PDLIM4, ZBTB32, TTK, RNF130, TASL, BCKDHB, TJP1, APLP2, SNRPB, SMIM3, DYNLL1, MYO5C, SERPINB6, SPINK2, EPHX1, C19orf53, TNFRSF25, WHRN, ISG15, ACSL3, UBE2T, LRRK1, DYNC2I2, TXK, CD40, EMB, CISH, SPATS2, TOP2A, IKZF4, COQ10B

Column: 12885_2024_12916_MOESM1_ESM.xlsx-Table_S1-Unnamed_3
Genes (67): TMEM176A, CDH17, CDHR1, POLD1, DUSP14, ARNT2, FCGR1A, RBPMS, ADAMTS17, HEMK1, SYNPO2, SLC27A6, PRKCB, MAFB, MYO10, NLRP3, FGD5, LRRC2, PKD2, BCAR3, STOX2, RAMP1, CFB, CEP290, HVCN1, CRYBG2, PAPOLB, SPP1, PTPN12, CD55, SCN1B, PLAAT3, CD6, TBX21, B4GALT6, SIGLEC1, MCTP2, CTNND2, LZTS1, AVIL, TMEM176B, SLC11A1, RAB29, BCL2L1, ADGRG3, EPYC, SEMA6D, SLC20A1, PLA2G6, RASD2, GPR68, PTGS1, P2RY11, SHISAL1, PELO, HECTD4, B4GALT7, VEGFC, RUNX3, C1orf21, TEF, EPHA1, MLC1, IER3, VWF, ACP3, MAPK12

Column: 12885_2024_12916_MOESM1_ESM.xlsx-Table_S1-Unnamed_4
Genes (863): PRKAG1, CD2AP, QSOX2, CPPED1, DDX21, TUBB6, PLSCR4, IL40, ATP5MC2, PDCD1, CEP128, CRIP2, FSAF1, ADGRG5, NDUFS8, MTIF3, CD247, ALS2, CRMP1, DRC11, OFD1, TTC7A, NAP1L3, ATRNL1, MEF2D, RBBP4, MTAP, B4GAT1, HNRNPF, EXOSC7, BTAF1, KLK8, NKD1, EIF3K, MPEG1, GFPT1, FPR3, RCN2, STEEP1, ATIC, PRDM5, HAVCR2, ATAD3A, CADM1, PTCD2, BHLHE41, RBM19, PPCDC, HSD17B11, GGTA1, GPR78, IPO4, MMP8, NEBL, MAP6, RNF19A, MYOM1, BTK, CCDC66, FKBP4, PARD3B, NOL11, IDH3G, ACADL, MYADM, MKRN2, MS4A1, FABP7, CCT4, ARF1, GBA2, DOCK7, PAWR, OLR1, ADAMTS9, CST7, NCOA2, RAB37, MUCL3, EVC, IKBKB, ARHGEF12, NENF, OR2D2, RANBP10, FDX2, CNN2, LPAR6, ABCF2, CNTN5, OOSP2, RPL11, INHBA, PSMB8, EARS2, PRG3, CYBB, PTPN2, PINX1, FAIM, CAMP, PIWIL2, TNFSF4, GPI, GBP4, RORA, DOCK6, HSPBP1, SH2D1A, PLEC, TMEM273, DSCAML1, TRAF3, PPFIBP1, GLRX5, METTL1, NKG7, KCTD19, EIF5A, MTSS1, NSG2, ATG16L1, GNB4, HS6ST1, DDX18, GNL3L, PRKD2, PARP9, ARL3, GPR183, HNRNPK, MFSD1, JAK3, C6orf141, PEX11A, ATMIN, NCF2, ALG2, NAIP, DCLRE1C, PMVK, ANKRD49, NAA25, PRF1, DGKZ, KLHL6, CDC26, GPATCH4, CCDC191, IL13RA1, RPL13A, ITGB2, MYO5A, MESD, LOC728392, SLC25A13, SMIM43, ANXA3, LAMP2, PSME2, IDNK, ENPP1, UBE2Q2, CLEC4E, ATP8A2, DZIP1L, ITGAM, PHB1, ALCAM, ARMC8, RPL15, CARS1, CEP20, PIBF1, NCOA1, CDIPT, NICN1, NSMAF, APOC2, ADAM9, MRPL37, RPL17, PECAM1, IFIT3, ABR, TRAPPC10, PLGRKT, CS, HERC6, POLR2H, ACP1, PCED1B, ACOT9, CSF1R, MLLT10, RPL18, BICDL1, ZBED2, OTULINL, BCCIP, THBS1, RPL14, ADAMTS3, WDR59, C19orf12, GZMH, LHB, FAM185A, BRD10, NIBAN1, PTGER4, TRAT1, B4GALNT1, MICOS13, DPH5, RASSF4, CCDC88A, RANBP17, PHTF2, R3HDM1, RAB39B, GAS7, CAMSAP2, DZIP1, GNS, ADA, HAUS3, OSTM1, SLC27A2, ENTPD5, CXCL3, SRA1, PDE7B, H3-3A, KLHDC8A, CSF2RA, NCF4, PPP1CA, HNRNPLL, RNGTT, EIF3D, PPIB, OAZ1, ATP5IF1, C1QBP, NBN, NAPSA, ICAM2, IFI27, EEF2, PARD6B, DDB1, TSHZ2, POLR1G, GRM1, DIPK1A, GZMK, MYCBP2, TUG1, GOLM2, SMARCA2, BANK1, FCGRT, IL17RA, DIS3, PSMA5, AIDA, EIF3E, GBP2, HSD17B10, ENDOU, HSPA14, CMTM6, KYNU, ZFYVE26, MAP3K4, EOMES, RBM3, ENPP6, NEB, MAPKAP1, CYP4V2, PTPA, COMMD8, GJB2, CRTAM, BDH1, C19orf38, CCDC146, BZW2, CD302, LIMA1, ARL4C, FYN, GBP1, MPP4, CCNI2, ENC1, AHSA1, NOP56, NDNF, PDXP, CACNA1E, PURA, IPPK, DVL2, MLKL, POLN, GALNT10, RPL22, SNX17, LSM7, GPRC5A, RANGRF, MECR, CHI3L2, BLNK, ARID3A, CNTLN, RASGEF1A, FPR2, ACADVL, MAFG, RBBP6, FOCAD, LSM4, COX4I1, PSMG1, S1PR1, LY6E, PLEK, PAM, FGF13, ZBTB21, GOLGA4, IL15RA, AMZ1, ACTN4, CD19, MORF4L2, PCBP2, TBL1X, STK38, PRDM2, PRPSAP1, PRKD3, OGFRL1, LZTFL1, CCT6A, CIB2, XRCC4, HDC, HIP1, ATP1A1, CD37, RBMX2, AGPAT3, C12orf57, PTGS2, PRMT5, CHTF8, MYO19, EAF2, LRRK2, TRPS1, LYZ, PIGW, EIF4E3, ATAD1, MYBBP1A, DUSP2, MCUB, ZNF683, HP, SYNE2, NUTF2, HOATZ, RARS1, PCCA, MRPS5, ACP5, LILRB3, DENND5B, APEX1, RCOR3, PWP2, GPR15, B4GALT4, KIF13B, MBD2, AKR1B10, WASHC5, LRATD1, SLC39A8, FABP1, PLIN1, HSPA1A, FRS2, DOCK2, GRK3, MTERF2, LYSMD1, CXCR4, ABCF3, MRPL24, SLC49A4, MX1, MYO9A, MRPS18B, CDC14A, RPS4Y1, TACC3, CD2, ARL6IP6, FAU, NREP, FBXL17, ADRB2, CENPQ, DCUN1D4, IFNG, GLCE, CHST11, BBC3, BANP, PLK2, PREX1, SETD7, DUSP7, VSIR, PITRM1, FANCD2, CD99L2, CD300LD, ZNF438, SEC11A, KCNAB3, ARMCX3, MYC, LTV1, OOSP1, NOC3L, MILR1, CD38, UBE2B, SND1, EIF4A1, NOTCH1, DTHD1, GOLGA8B, NARS2, NSUN2, PTGES3, NINJ1, ABHD11, EPM2AIP1, NUGGC, KLKB1, ACAA2, NHP2, DDX56, CUX1, LRRC8C, RAE1, CYFIP1, ZNF80, TIMP1, CSPP1, DZANK1, TNRC6C, RBMXL1, ARHGAP5, RAET1E, NR2C1, NECAP1, DHX37, PAICS, COX10, F10, PMCH, CCDC112, CLIP1, RABAC1, PSMD5, FSTL4, ADGRG1, PDE4B, BCOR, PGLYRP1, CLEC16A, EEF1A2, ACOT11, GRAMD2B, PRSS12, SFI1, POLR2F, CD14, TIMD4, ETV1, DDIT4, PARD3, ZSCAN25, ADAT1, CCL3, EEA1, CRACD, FHAD1, APAF1, ARHGAP23, ADI1, TIGIT, RAP1GAP2, CCDC141, HLA-DQB1, PPARG, ASS1, NDUFS1, ALG8, AVEN, FCRL3, CD24, GID4, SRRT, CCNYL1, PHPT1, OXR1, ANP32E, NRM, NELL2, QTRT1, GGACT, FAM20A, ZC3H7A, GNG3, HSP90AB1, IDH1, VMA22, GFRAL, CCL4, PARK7, KAZALD1, ITGB8, HECTD2, LGALS4, DHTKD1, NOLC1, BTBD6, ASAP2, ASF1A, POMP, DERL3, ITGAV, HCK, ATP5F1A, LENG1, FN1, NOL12, CEACAM1, NFIA, CGGBP1, DYM, PI4K2B, SCYGR1, RETREG1, HIBADH, NOP10, DNAJA3, BARX2, GSTA4, EIF2AK2, MGST1, MIX23, PPAN, NEDD4L, TUBA4A, CKAP4, ERH, ARHGDIB, BBS9, RAB5B, ARRB2, ACE, ECE2, UTRN, PRMT1, NIFK, POLI, IMMT, NLRC5, HEATR5A, MACROH2A1, CYB5R5, CALCB, POLD4, ARHGAP15, MTMR8, EIF3L, SPRY1, SHROOM3, KLHL32, MTRR, NR1D1, CKLF, DSTN, GSTK1, EIF3H, VCAM1, CAPG, POLR1D, PDRG1, MAL, PPP1R7, PHF11, DDX47, FABP5, MXD1, TSC22D1, FABP4, CDC37, FKBP8, HYAL2, ACYP1, CYREN, C1orf74, NCOR2, IL12RB2, ZSWIM6, GM2A, CD74, GPR155, PILRA, HEATR1, NLE1, JAKMIP1, PTPN13, ATP1B1, PFDN2, RAB30, NME1, IKBIP, ADD3, AXIN2, DUSP4, MX2, HMGB2, PECR, ITGB1BP1, MYO1F, FILIP1, RPL19, CLYBL, GPM6A, ACSS2, GNPDA2, CBLB, TAB2, MTERF1, GRWD1, CCT5, GAR1, UST, CD81, TP73, TOX, FANCM, MRGPRX3, MYO18B, GMPS, ANTXR2, EXOSC9, PUS3, TNIP1, CREB3, S100A10, EHD4, AFMID, ILDR1, LDLRAD4, MRPS18A, C5AR1, LTF, PA2G4, CASP4, RHOG, GZMB, RAD23B, PEX12, FGFBP2, GRK5, HHEX, CCL4L2, PLBD1, GART, NME2, CDK4, PML, RPL18A, PPM1L, AK3, C1QTNF9B, EIF4B, CCT2, GRAMD1A, IL6, RPL21, CASP1, ANAPC11, CHORDC1, PLCB2, CMC1, ALOX5AP, NOP16, SYN2, AHCY, PARP1, METTL2A, RNF214, HSPA1B, GTPBP1, ITGB7, NCOA3, ABCE1, PDE11A, MRTO4, MYL6, GATD1, ATF3, APOBEC3G, METAP1D, PPP2R5A, VPS37C, ACADM, PCMTD2, TMEM140, PRXL2C, ASPRV1, C1orf54, MYBL1, ACTR6, PRMT3, CAST, RAB11FIP1, CA5B, RANGAP1, COPS5, GYS1, ATP5F1B, APOBEC2, CCS, CYP4F2, NUPR1, ATP6V0A1, ISOC1, DGKA, MAPK8, KLHL22, FKBP15, CPEB2, C12orf71, INO80, LCN2, NPC2, CORO1A, RASGRP3, RNF122, GEMIN4, CLGN, TNFRSF9, ACSBG1, AATF, LMO1, ELP2, RPL24, RAD52, RAC2, TP53BP2, PRIMA1, CRLF3, NUDT1, CXCL13, TASOR, MAML2, RAB3GAP1, GFPT2, GPR137B, EIF5B, LIM2, CHST3, QDPR, PRDM10, MRPS14, CD82, GCA, NT5C, CTSC, GPR52, CNGA1, IFITM3, HELZ2, DNPH1, H3-5, C10orf88, OPTN, CYFIP2, MCEMP1, PRG2, IFI44, PGRMC2, PCNT, DTX3, COX7A2L, ADAM12, GUCA1C, CTNNBL1, OSR2, KLF2, NOB1, ARL5A, HLA-DPA1, ANAPC5, SDCCAG8, KMT2E, ANK3, LAGE3, GNAS, RAB27A, PHB2, DNAJC15, RPL13, UTP25, ITGA1, EEF1B2, DARS1, LTN1, HSPA4L, FGD4, MEF2C, RASSF1, MTG1, DTD1, MAGEE1, AHCTF1, PPM1M, MFSD6, CD36, CCL3L3, RPS27L, MYLK, DKC1, FRY, RPL12, ACOD1, KCTD9, RACK1, CD8A, LYST, CXCR6, FANCD2OS, CHURC1, ATP1B3, RAD51B, LPCAT4, NOA1

Column: 12885_2024_12916_MOESM1_ESM.xlsx-Table_S1-Unnamed_5
Genes (52): SLC25A4, CALM1, TUSC2, APBA2, NCR2, KCNA3, FCMR, PLEKHB1, SLF1, HRH2, SURF4, TPST2, CH25H, PCSK7, KDM5B, LDLRAP1, IGFBP3, SPTSSB, TPRG1, SOD1, SERINC1, ACTN1, PTGDR, LILRA3, CD300A, CTSA, NMUR1, FCRL6, RASA3, KIF21A, IL18BP, GLIPR2, TMED9, GRAP2, TNFRSF10A, ZMAT4, RASGRF2, CCDC167, MTFP1, CD5, ACSL6, EVI2B, ZYX, ATXN7L1, CSF2, TC2N, GABBR1, TNFRSF10D, CACNA1I, MATK, SOCS3, BCL11B

Column: 12885_2024_12916_MOESM1_ESM.xlsx-Table_S2-Table_S2_Initial_resident_and_exhausted_signatures
Genes (22): HAVCR2, FABP5, TIGIT, FOS, SNAP47, PDCD1, ZFP36, MS4A6A, CXCL13, JUNB, DUSP2, BTG2, JUN, KLRB1, LAG3, IFNG, DUSP1, TNFRSF9, RBPJ, CTLA4, ITM2A, CD69

Column: 12885_2024_12916_MOESM1_ESM.xlsx-Table_S2-Unnamed_2
Genes (72): ARID5B, IL7R, GNG4, SERPINE2, PDCD1, DUSP1, ITM2A, IL1R2, RTKN2, CTLA4, RPL30, IGFLR1, CD27, TNFRSF4, TBC1D4, TSHZ2, NR3C1, GZMA, HLA-DQA1, RPS3, RPL27A, JUN, IL2RA, LAG3, ACP5, RPL10, KLRB1, CD2, CXCL13, MS4A6A, PTTG1, RPLP2, GBP5, LAYN, ICOS, SAT1, RPS14, FOS, MAGEH1, PHLDA1, DNPH1, HAVCR2, GADD45A, RPS29, PKM, LAIR2, CUL9, LAPTM4B, CCL5, SOX4, PHEX, RPS25, CXCR4, TNFRSF9, TNFRSF18, GBP2, GAPDH, MAF, TYMP, CD200, RPL13, JUNB, FOXP3, CPM, TNFRSF1B, CTSC, IKZF2, IL2RB, BATF, FABP5, CD69, PTMS

Column: 12885_2024_12916_MOESM1_ESM.xlsx-Table_S2-Unnamed_4
Genes (47): AFAP1L2, BTG2, DUSP1, PPP1R15A, CD69, GAS2L1, ANLN, LZTS1, NR4A1, CDCA5, NCF4, CXCR6, CYP7B1, MAP4K3, ZFP36, CCL4, EGR1, SRGN, SHCBP1, GZMK, MCM4, CD160, HAVCR2, NCR2, CCL3, RASD2, NDFIP2, CD177, JUN, ASS1, MAFF, PDCD1, PDE7B, CXCL13, SUSD4, LAYN, LRRK2, FOS, ZBTB32, BTBD16, GPR34, HAPLN3, CTLA4, TNS3, CD101, DUSP2, JUNB

Column: 12885_2024_12916_MOESM1_ESM.xlsx-Table_S3-Unnamed_1
Genes (32): RGS1, XCL2, ICOS, KLRD1, CD8A, GZMM, FGFBP2, SELL, BATF, LYAR, IL7R, NKG7, CD160, FCGR3A, GZMH, LCK, RUNX3, TIGIT, KLRC1, ITGB1, CD27, XCL1, PRF1, GZMK, ACAP1, GNLY, CCR7, CD8B, KLRG1, KLRF1, GZMA, CTLA4

Column: 12885_2024_12916_MOESM1_ESM.xlsx-Table_S4-Table_S4_Final_resident_and_exhausted_signatures
Genes (26): FOSB, MYADM, HLA-B, BTG1, RPS3, JUNB, IFNGR1, RPL31, ARL4A, ZFP36L2, IL7R, FOS, RORA, ZBTB16, NFKBIA, KLRG1, DDIT4, DUSP1, CEBPD, TXNIP, LTB, BTG2, PPP1R15A, PDCD4, TMIGD2, ZFP36

Column: 12885_2024_12916_MOESM1_ESM.xlsx-Table_S4-Unnamed_1
Genes (44): LSP1, CD8A, IFI16, UBE2F, BST2, RNF19A, TOX, TNFRSF1B, SNAP47, TNFSF9, SUB1, IFNG, CCL5, CD2, COTL1, LIMD2, NKG7, CTLA4, CD3D, CD27, HLA-DQA1, CD8B, HLA-DRB1, PSMB9, FAM3C, PGAM1, TIGIT, CD3G, WNK1, LAG3, FABP5, GFOD1, TRAF5, CXCL13, LIMS1, PRKCH, IGFLR1, ICOS, DYNLL1, CD2BP2, HLA-DQB1, PDCD1, CLEC2D, CD74

Column: 12885_2024_12916_MOESM1_ESM.xlsx-Table_S4-Unnamed_2
Genes (37): RPL27A, PLAAT4, TC2N, RPL14, TOB1, TUBA4A, CCND3, RPL34, TRAT1, RPS29, CD69, PTGER4, EEF1D, CXCR4, GPR183, PPP2R5C, GPR171, RPL37A, KLRB1, S100A10, RPL28, ANXA1, CITED2, RPL30, LYAR, RPL38, RPL36, FKBP5, RPS9, RPL37, GZMK, CLEC2B, FKBP11, ALOX5AP, GPR65, RPS19, CCL4

Column: 12885_2024_12916_MOESM1_ESM.xlsx-Table_S4-Unnamed_3
Genes (73): TBC1D4, RTKN2, RNF213, SRP14, FIBP, LAIR2, CD4, TDRD3, RFTN1, SIRPG, ID3, BBLN, MAN1A2, CBX3, CD79B, POU2F2, GADD45A, SELL, HTATIP2, TNFRSF4, PHLDA1, EID1, HSPB1, UCP2, LYST, ARL6IP1, BATF, PMAIP1, APLP2, SUMO2, SNX9, SMC4, TRAF1, IKZF2, CTSC, DNPH1, HOXB2, PARK7, FKBP1A, NAMPT, LAYN, PPM1G, DUSP16, UGP2, GLRX, NFAT5, ICA1, ARID5B, ATOX1, PHACTR2, PSMD1, SERPINE2, CD7, DUSP4, TNFRSF9, GBP2, IL2RA, PKM, MSI2, SPATS2L, DYNC1I2, CORO1B, GBP5, MAF, CD59, TPP1, PTTG1, CALM3, H3-3A, IL1R2, ACP5, CARD16, EPHX2

Column: 12885_2024_12916_MOESM1_ESM.xlsx-Table_S4-Unnamed_4
Genes (49): ZC3H12A, BCAS2, XCL2, AOAH, DUSP10, EOMES, CD83, DUSP2, SERTAD1, KLRF1, ATF3, APMAP, EGR1, ICAM1, CD160, PNRC1, PTGDR, IFITM2, STK17A, IER2, JUN, DENND2D, PRMT9, CMC1, NFKBIZ, XCL1, HSPA6, HSPH1, CXCR6, AREG, NR4A2, CSRNP1, APBA2, DNAJB1, DEDD2, KDM6B, CCL3, FAM177A1, NR4A1, SRGN, GADD45B, IRF1, ZFAND5, GZMM, CCNH, YPEL5, ZNF331, EIF4A3, NFKBID

Column: 12885_2024_12916_MOESM1_ESM.xlsx-Table_S4-Unnamed_5
Genes (43): CD52, CAPZA1, HLA-A, HAVCR2, DSTN, SYNE2, PTPN22, HLA-DPB1, ARPC2, IL32, ARL4C, CDC42, GZMA, LDHB, LCP1, GZMH, CKLF, RBPJ, GNLY, CAST, KRT86, BLOC1S1, STK17B, ZNF683, KLRC1, PPP1CB, LDLRAD4, HLA-DRA, TNFRSF18, S100A4, C12orf75, HOPX, RGS2, CTSW, CAPG, GZMB, B3GNT7, C1orf56, KRT81, ARPC1B, PTPRC, ITGB1, CTNNB1
